Paper: PMC4632828
Source: Rummagene, which extracts columns of genes from supplementary tables. Genes are given as human symbols even where the study used another organism, and not in the table's order.

Column: ijms-16-25817.nxml--Gene
Caption: real-time PCR performed in LightCycler 480 Instrument II (Roche, Mannheim, Germany) with specific primers (**Table 2**)  Primers used for the analysis of cytokine expression on mRNA level in adipose tissuesIL1BRIL6IL8IL15ACTB
Genes (5): ACTB, CXCL8, IL15, IL1B, IL6
